Paper: PMC13778254
Source: Rummagene, which extracts columns of genes from supplementary tables. Genes are given as human symbols even where the study used another organism, and not in the table's order.

Column: 41467_2026_79461_MOESM2_ESM.xlsx-Suppl_Data_1-Gene_names
Genes (175): ABI1, ABI2, ACTA2, ACTN2, ACTR1B, ACYP2, AKAP12, ALDH9A1, ANKFY1, ANXA7, AP1B1, AP2M1, ARPC1A, BAG3, BCAP29, BCKDHB, BLVRA, C8orf33, CACNA2D1, CADM1, CALR, CAP1, CASP7, CCT4, CCT8, CD59, CDH2, CFL1, CHRM2, CNOT12, CNP, CORO1C, CRABP2, CRELD2, CRIP1, CRIP2, CSE1L, CSRP3, CTNNA1, DAZAP1, DDX17, DLGAP4, DNAJA1, DNAJA2, DPP7, DSP, DSTN, EEF2, EIF3G, EIF5A2, ELOB, ENO3, ERBIN, FBLIM1, FHL1, FLNA, FLNB, FLNC, GAPDH, GATD3, GET3, GLO1, GNB1, GNB4, GOT2, GPI, HADHB, HINT1, HK1, HMGB1, HNRNPA2B1, HSD17B8, HSP90AB1, HSPA1B, HSPA8, HSPG2, HSPH1, IARS1, IDH2, ILK, IPO5, ITGA3, ITGAV, JUP, KIRREL1, KPNA6, LDB3, LMNA, LPP, MAP2K4, MARCKSL1, MDH2, MDK, MIF, MTFR1L, MYH9, NASP, NAV1, NHLRC2, NHP2, NOP58, NUDT9, NUP88, OGDH, OPLAH, PARK7, PEA15, PFKP, PGAM1, PGAM2, PGRMC2, PHPT1, PITHD1, PKM, PLS3, PM20D2, POGLUT3, PPIA, PPIB, PRDX5, PRKAA2, PRKAR1A, PRKAR2A, PSMA6, PSMB2, PSMB3, PSMB7, PSMD1, PSME2, PYGB, RAP1GDS1, RBM38, RBP1, RFTN1, RHOC, RNF7, RPL10, RPL3, RPL4, RPN1, RPS17, RTCB, RTN3, SEPTIN5, SEPTIN7, SGTA, SLC25A4, SLC25A5, SMPX, SMS, SMYD1, SOD1, SYNPO2L, TACO1, TCEA2, TCP1, TES, TNNI1, TPM1, TPP2, TRAFD1, TRIOBP, TSC22D2, TUBB4A, TXNDC5, UBE2D1, UBE3A, VCL, VCP, VDAC2, VIM, WDR1, XIRP1, XXYLT1, YWHAZ

Column: 41467_2026_79461_MOESM2_ESM.xlsx-Suppl_Data_2-Gene_names
Genes (262): ACOT1, ACTA2, ACTL6A, ACTN2, ACTR1B, ADH5, ADK, ADPRHL1, AKR1A1, AKR7A2, ALDH1A1, ALDH9A1, ALDOA, ANXA11, ANXA6, ANXA7, AP2A1, APOE, ARPC2, ARPC4-TTLL3, ARSA, ATOX1, ATP5F1A, ATP5PO, BACC1, BAG2, BKGD, BLVRA, BZW2, CAMK2D, CAP2, CAPN2, CAPZA2, CBFB, CBX5, CCT2, CCT5, CCT7, CCT8, CFL1, CKB, CKM, CKMT1A, CLIC1, CLIC4, CLTC, CNBP, CNDP2, CNN1, COL4A2, COPS4, CORO6, CPNE3, CRIP2, CSDE1, CSK, CTSB, CTSC, CTSD, CYC1, DAZAP1, DDB1, DDX17, DDX39A, DEK, DHX9, DLAT, DSTN, ECH1, ECI1, EEF1A1, EEF1B2, EEF1G, EEF2, EIF1, EIF3M, EIF5A2, EIF6, ELOB, ELOC, ENO3, ETFA, FHL1, FHL2, FKBP1A, FKBP9, FLNC, FN1, GATD1, GFUS, GGPS1, GLB1, GLRX3, GMFB, GON7, GOT2, GRN, GSTM3, GSTZ1, HIBADH, HK1, HNRNPA2B1, HNRNPA3, HNRNPD, HNRNPDL, HNRNPF, HNRNPK, HNRNPM, HNRNPU, HSD17B10, HSD17B12, HSPA4, HSPE1-MOB4, HSPG2, HSPH1, HYOU1, IARS1, IDH2, IMPA1, IMPDH2, KLC1, KLC2, KLHL41, KPNA4, LAMC1, LAMP2, LAMTOR5, LAP3, LMAN2, LPP, LTBP1, LZIC, MANBA, MAP4, MAPK1, MCTS1, MDK, MIX23, MRPL44, MRPS6, MYL7, NANS, NAP1L1, NASP, NAXE, NDUFA5, NDUFS8, NDUFV1, NIPSNAP2, NIT2, NOP10, NSF, NTMT1, NUTF2, PA2G4, PAFAH1B1, PAIP1, PANK4, PARK7, PBLD, PCBP1, PDHA1, PDHB, PDIA3, PDXK, PFKP, PGAM2, PGM3, PGP, PHGDH, PIH1D1, PITHD1, PKM, PLEC, PLPBP, PON2, POPDC2, PPA2, PPIL1, PPP1CC, PPP2CA, PPP2CB, PPP2R1A, PRDX1, PRDX2, PRDX3, PREP, PRKAR1A, PRMT1, PRPF19, PSAP, PSMA4, PSMA6, PSMC2, PSMC5, PSMC6, PSMD10, PSMD13, PSMD6, PSMD9, PTGES3, PTRHD1, PURB, PYGB, QDPR, RACK1, RAN, RANBP1, RBM14, RHOC, RNH1, RPL9, RPS12, RPS21, RPS3, RPS3A, RPS4X, RUVBL1, SELENBP1, SEPTIN10, SERPINB6, SFRP1, SHMT2, SKIC8, SLC25A12, SLC25A4, SLMAP, SMS, SMYD1, SNRPC, SNU13, SOD1, SPTBN1, SRI, STK39, SVIL, TBL1XR1, TCP1, TES, TF, TGM2, TPI1, TRIM55, TSFM, TSLIG3B, TUBA1B, TUBB4A, UBA1, UBE2A, UBE2G1, UBE2L3, UBE2R2, UBE2Z, UCHL1, UNC45B, UQCRC1, UQCRC2, VDAC3, VTA1, XPNPEP1, YARS1, YWHAZ

Column: 41467_2026_79461_MOESM2_ESM.xlsx-Suppl_Data_3-Gene_names
Genes (55): ACOX1, ADAMTSL1, ARIH1, ARSA, C19orf12, CELF1, CNPY2, COPB2, CPPED1, CPQ, DAP3, DFFA, DSTN, DUSP3, EIPR1, EOGT, EXOSC5, FGF1, FTSJ1, GFPT1, GLG1, GLUL, HK2, HNMT, IGFBP2, ITGB1, LAMB1, MACROH2A1, MANBA, MANF, MAPK14, MFAP2, MRPL38, MXRA5, P3H1, PBDC1, PDCD2L, PLOD2, PNPO, PPP2CA, PRCP, PRDX4, RNH1, SERPINB9, SKP1, SMARCB1, SMS, SORT1, SS18L1, TRIAP1, TTC38, TXN, ZFAND1, ZFP36L1, ZYX

Column: 41467_2026_79461_MOESM2_ESM.xlsx-Suppl_Data_4-Gene_names
Genes (27): ACO2, ANP32A, ASAH1, CKM, CLTC, DARS2, DLD, EPB41L3, FAM120A, GATD3, GRHPR, HNRNPDL, HNRNPL, HSPA4, HSPA8, IDH3G, LTBP1, MGST3, MRPL13, PKM, PKP2, PSME1, RSL1D1, SHMT1, TNPO1, TUBB8, UNC45B
